Paper: PMC10761215
Gene lists read by software from the paper's tables and supplementary files (Rummagene). Names were converted to human gene symbols, whatever the organism studied; row order is not kept.

Column: CRIHEM2023-7979261.nxml--Marker
Caption: in a 10-color flow cytometric evaluation. The immunophenotype of the blasts is summarized in **Table 1**  Immunophenotype of blastsPositiveCD9CD13CD33CD34CD38CD45CD58CD64CD117CD123HLA_DRNegative
Genes (10): CD9 CD34 IL3RA KIT CD38 CD33 ANPEP PTPRC FCGR1A CD58
